Paper: PMC3792094
Source: Rummagene, which extracts columns of genes from supplementary tables. Genes are given as human symbols even where the study used another organism, and not in the table's order.

Column: pone.0076811.s003.xls-Sheet1-Table_S2_Top_30_of_gene_targets_regulated_by_the_selected_miRNAs
Caption: Applying stringent analysis, the top 30% of the prediction targets (1121 genes) were selected (**Table S2**)  Top 30% of gene targets regulated by the selected miRNAs. (XLS)  Click here for additional data file
Genes (1068): SMIM3, CHAC1, CHN2, FAM8A1, ATP8A1, TRAM1, NRXN2, ELAVL3, ARL3, BOD1, EPC2, EPB41L5, CLOCK, RARB, DMRTB1, KDM5C, BLCAP, PCDH10, MAMDC2, SMARCD2, STRBP, ESR1, MAP6, ATXN1, LYSET, ZNF516, TNFRSF21, SOCS1, EFNB2, CAPN6, ATXN2L, CELSR3, U2SURP, STMN4, TAPT1, TMEM8B, MAP7D1, ANO4, EFNA3, ETS1, KLHL18, PDIK1L, NUTF2, DCP1A, GCN1, CDK19, UBN1, BBC3, PTPRK, BLOC1S2, KCMF1, PDHX, MAN1A2, TMCC1, KCNH7, PAX9, RBBP8, ADAM12, MYLK, FBXL19, USP37, PPP2R5E, LRP4, SRRM2, RAB4B, SNURF, AEBP2, ATP2A2, CCDC88A, IGF1R, NLN, NSFL1C, BHLHE22, SIX3, SHTN1, PCNX1, KCNB1, ZNF609, ITSN1, MDGA1, GNG2, GABRB3, FRS2, GPM6A, PHF1, FASN, LDLRAD2, GNAO1, MEF2D, RIMS1, DAZAP2, PHLDB2, URM1, BAP1, CCN2, TNPO1, PI4K2A, ACTR1A, NEDD9, MAB21L1, GLRB, PURB, DOCK9, ZC3H6, DES, TRPS1, RICTOR, RCAN2, NUDT11, ECE2, WWC1, TRIM33, ELN, GRHL3, RGS2, RNF146, JADE1, NCOA6, POU3F1, SLC39A10, SSX2IP, DNAJC7, CMTM4, AJAP1, STIM2, RC3H1, SLIT2, AFF4, ULK2, NRN1, ZNF410, VPS25, XPO7, KLHL28, RANBP10, LYST, PAIP1, CSNK1D, TRIM8, RASIP1, PCDH11Y, LRRC8A, STK4, CDC42SE1, BTBD7, CIPC, CHFR, ACTC1, ARHGEF3, ARID1A, NFIX, HP1BP3, PRKCD, PHTF2, POU6F1, MAPK1, NPLOC4, ZIC1, GNS, SPTBN4, SAMD12, ZDHHC6, EPB41L3, TANC2, CAPN1, AGAP3, ABHD4, SLCO5A1, OSBPL3, RELCH, SGCB, TRIM13, SGMS1, ZMYND11, SUSD6, HMGA1, MARK1, AKAP5, RECK, PLEKHG1, CEMIP2, DR1, SLITRK6, TAB3, GNAI2, UPP2, CSGALNACT1, CCDC6, THBS1, GPR158, PAX2, ARRDC3, DNAJB12, KIF21B, STAC, RUNX1, PDS5B, MSI1, ZIC2, SIPA1L2, MAB21L2, CCAR2, FCGRT, ZBTB47, ABTB3, NALF2, TBC1D13, CEP350, GNPNAT1, PTBP2, RLF, EHF, TRPC4, UNC5A, MAPRE1, HCN4, ALKAL1, YOD1, DMRT3, FUT4, ACIN1, FOXP1, IKZF2, ZBTB6, RYBP, ACADSB, NID1, CHST2, NLK, ZHX1, PLP1, ALCAM, SEC14L3, MRGBP, VANGL2, ARHGAP6, PARM1, NSG1, ZC3H12C, SLC8A1, FNBP1L, PSME3, SLC38A2, VAMP1, GOLGA1, ZNF704, RSRP1, PCDHAC1, TENT4A, CHSY1, RWDD4, HS2ST1, DYNC1I1, SLC2A4RG, YBX2, KAT6A, NME7, COLEC12, TOMM40L, SP2, PLXND1, ZNF644, SLC10A7, TLE4, PAPOLA, LSM14B, HOXC4, PPP3CB, DNMT3A, ZFP90, PYM1, COL25A1, RTN4R, TEF, CELF2, BPTF, MMD, PLP2, UTP11, NR3C1, PIP5K1A, MTFR1L, TWF1, GNG10, ANKRD50, PSEN1, KRT35, KIT, DMXL1, UBE3A, DLG5, R3HDM4, PABPN1, DHDDS, CHIC2, SLC11A1, DLG3, SOX4, SEMA6A, YTHDF1, CYTH3, ALKBH8, KCNK2, RAPH1, VAMP3, ZNF275, ONECUT1, FBXL20, SOX11, ASB6, COL4A5, CACNA1G, KHNYN, ANKRD13C, NR4A3, SLC5A3, SREK1IP1, LRFN2, DUSP19, KDM2B, KCNA1, SNRK, IGSF9B, NDUFAB1, RAD51B, VPS13C, SETD7, APLP2, ERLIN1, CAMKV, SYNJ1, CEP170, PLAGL2, SLC41A2, CCDC28A, CAPRIN1, DAG1, ARPP21, CREBBP, TMEM259, RAP2B, RAD21, DCUN1D1, ZYG11B, RAB8A, ASXL2, CD2AP, PTEN, SRSF5, PATJ, GRK6, PLCXD3, OGT, AHDC1, PDGFA, NIPBL, B3GNT5, FUBP3, E2F3, MYBL2, MNMIP1, TTC14, CASZ1, TARP, DAAM2, CLASP2, JPH1, SMIM11, PPP1R12B, ETF1, LUZP1, RARA, FGF2, MAMLD1, CEP57, PHF19, SRSF8, RAB11FIP2, KLF12, ID4, SLC12A6, LIN28B, GAPVD1, SGCD, C2CD2L, CNOT6L, SDE2, CELF3, NDUFS1, NECTIN1, STK39, ZDHHC17, NPAS4, KIF16B, ATG5, BNC2, ABL2, RBFOX1, HIF1A, RFX6, MYBPC1, VTI1A, TENM1, BCOR, MAPK10, TMTC2, NCBP3, PPP1R2, TENT5A, ETV6, KCNJ2, HOXA13, CAP1, JPH4, NR5A2, RBM15B, DLG1, ELOVL1, TOX2, SAR1A, VPS37D, HAS3, NDEL1, DLG2, ZCCHC2, SLC24A3, ILF3, MRAS, NEO1, KPNA1, ITPR3, CAMK2D, FMNL3, ESRRA, CAMSAP1, CPLX1, SMAD7, BTBD9, RFX5, SNX11, SOCS5, ZBTB7B, UBE2D1, NAV1, ACSL3, LMAN2, GCNT2, NRIP1, PPP4R4, DCLK1, TOR2A, DOLPP1, SLC31A1, TET1, CACUL1, SH2D2A, YWHAE, PCDH1, RUSF1, TIPARP, CDK2, DCAF5, TNRC6B, NDFIP1, DNAJC13, COPS7B, ALKBH5, FBXL17, PPP2R5A, C11orf68, TFAP2A, SPOCK2, PCDH11X, CAPZA1, MYH10, PDE4D, NCAM1, CHTF8, SEC14L2, TCF4, MECP2, ARMCX3, SEC62, CTDSPL2, RAB5C, SH3BP4, GLI3, SLC4A7, GDI1, GFRA2, IBA57, CAPN3, KBTBD8, UQCC1, LIMD1, JAG1, SMAD6, MIB1, PCDH18, CAMK4, WTAP, GRM4, MARCKSL1, GABRA5, LAT, HMBOX1, SLC25A16, PDPK1, MSL1, PHF8, ADCY6, TCF7L1, SUMO1, SRRM1, FA2H, ONECUT2, GABRB2, STEAP4, GIGYF2, ANKRD13B, ATXN2, GRIA4, RUNX1T1, LIMK1, PROSER1, SPTBN1, RBPMS, FBXW10B, RALA, NAA15, CNTFR, AFF2, SNX21, ARL6IP6, DCTD, LMLN, PHC3, INTS2, IMPDH1, MEX3A, NCKAP5, CRIM1, EID1, SP4, MLEC, DTNA, PRKCQ, FAM43A, KLHL42, RBM24, BTF3L4, ASH1L, SPRY2, PLCG1, GALNT17, DTX1, KREMEN1, CREBL2, TMEM26, KITLG, CDC25A, STAT3, SH3KBP1, GATAD2B, AP1G1, ZNF664, UBE4B, KLHL20, SRSF4, COL12A1, PITPNA, SNX18, GPR52, RASGEF1B, RAB23, ZBTB18, TAFA1, PTER, XIRP2, NEDD8, KIAA1328, ZDHHC18, G3BP2, ELK1, MAP3K20, ATP2B1, HOXC10, EIF4E, ISL1, SPATA6L, PHOSPHO1, DICER1, STRADB, WDR37, KPNA6, ZNF521, TXNL1, POU2F2, SYNGR3, EIF5A, CHIC1, TCAP, RNF207, TLL1, PAFAH1B1, WDFY3, PLAG1, TOGARAM1, FOXO4, AMPH, PTPN3, OTUD4, GBF1, JAZF1, CTNNA2, LRCH2, SRSF7, CAPN5, CYGB, UBE2K, CTDSPL, ZC3H11A, SIKE1, ATPAF1, WDR82, ADD3, ADO, SLC26A9, IQSEC2, SHC1, IVNS1ABP, GABRA1, RAD9B, PCDH9, NACC1, NUFIP2, LASP1, SINHCAF, ARID4A, SMIM43, CRACD, ZNF365, PPP2R2A, PLCB1, FBRS, ELF1, FNDC3A, DACH1, AP3S1, TCF7, YTHDF2, CDC42BPA, TRIM23, JARID2, CLK3, MTA1, FAM53C, SEC23A, ADGRF1, DIP2C, TPM3, BTRC, LUC7L2, DDX5, EPB41L1, BEX1, MBNL1, WNK3, ZC3H10, NRP1, LRP2, LCOR, ST8SIA4, MIPOL1, NRK, SNTA1, NHS, IQGAP2, PRLR, DYRK1A, CHD3, MAN2A1, R3HDM1, DDX31, HOXB5, CADM4, FXR1, CFL2, RNF10, SHANK2, TCF12, RBM33, TEAD1, LOXL1, DSTYK, WEE1, DEDD, QKI, ANKRD52, SYT11, SNX1, PAPPA, TOP1, ATOSA, EDARADD, PCGF2, PPM1B, RAB2A, TFDP1, PHF2, LHX8, NSD3, VASP, MMP24, UBE2G1, MAP2, ZBTB4, ANKRA2, MACF1, CDK16, IL6ST, STK26, GUCY1A2, NEXMIF, FOXG1, BASP1, ACVR2A, WDR33, ERN2, AQP4, COL1A2, SEMA4C, RPS6KB1, ERP44, MSTO1, PTGS2, ZIC5, BRPF3, MEF2C, CSRNP3, PGAP3, EXT1, MTMR4, NYAP2, FGF9, SEPHS1, MBNL2, CILK1, SNCA, CACNB3, ARF4, NR2E1, CYP2B6, BCL7B, PTGFRN, ZNF273, BAGE4, SRGAP1, ABHD2, AGO1, GNAS, PHF21A, ZNF512B, CCNK, EMSY, EPHA2, RUBCNL, OMG, ING3, CLK2, BTBD10, RALY, CSMD3, NOL4L, GNAI1, LEMD3, ALG8, THAP11, MAP3K5, RIMS4, DCDC2, MID1IP1, MEPCE, MPL, RAB11FIP1, CHD9, ST7L, CAMK2N2, APBB2, DIAPH1, MKRN3, CREBZF, MDM2, KANSL1, GLYR1, DDX6, KCTD7, MOCS1, SYN1, SMARCA4, CCND2, ENSA, NNAT, FAM120C, TCEAL9, CALM1, ZNF711, SRPRA, NTRK3, NEK9, PALM, ASIC1, BAAT, LARP1B, HERC3, MGA, COPG2, KRT36, HOXA1, RAB5A, PDZD2, LSS, HDAC9, DUSP14, MSANTD2, JADE2, AMOT, LRRTM3, UBE2E1, EIF1B, SP1, ARNT, PTP4A1, TNKS, GIGYF1, SPIRE1, SPEN, POGZ, ZNF607, ACAP2, ATXN7L2, MDGA2, RIMS2, MAP3K3, SMARCAD1, BHLHE40, HLF, SYNDIG1, NEGR1, HACD3, EIF5, ZNF594, OSBPL6, PCDH17, ARID2, SMAP2, GPATCH8, PCDHGC3, EPB41L4B, FAT3, CSTF3, BCL11A, RPS29, MARCKS, IRF2, ZNF544, DERL3, FZD5, GDF6, NUS1, WWC2, ATRX, ZNRF1, COL19A1, ORC2, CHKB, SMURF1, PRKCB, ATP1B2, PRKAG2, DOK6, CHL1, THAP12, PRG4, CREB3L2, DAZL, SLC35F3, CADM2, KRAS, GLP1R, WDR20, CASP2, TAOK3, ST8SIA2, MAP4K5, ZCCHC24, STK35, KCTD9, CFAP53, HSF5, GRB10, KDM6A, SH3PXD2A, PPP2R2B, DMTN, ADGRB3, KIF26B, SLC1A1, FOXN3, PSD3, RCOR1, SMAD2, VCPIP1, BACH2, GALNT3, POU3F2, GMFB, ADRB1, SNAP25, CARMIL1, KIAA0513, USP24, PITPNM2, ROBO1, PRKAA2, GDF11, MAT2A, EFNB1, MED13, MIER3, GPC3, RPRD1A, WDR47, RAB6A, RAB21, SORBS2, ZNF655, TCF20, SYPL2, ZNF322, TAF5L, FUBP1, RASD1, XYLT1, PLEKHA7, AREL1, ARF6, COX5A, SULF1, SMARCD1, ABCD3, ZDHHC9, MMGT1, ERI1, FNDC3B, SPSB4, BCHE, SCARF1, CLDND1, FCHO2, ZCCHC14, CNTN4, BRD4, ARID5B, POLR3H, FRY, LRBA, NEUROD6, ESPN, C19orf44, PLS3, RSBN1, NDE1, CAMK2N1, RSPO3, COL5A1, NFIB, MED13L, TBPL1, SIN3A, ADRA1D, JAKMIP2, ITGA6, BCR, RPRD1B, VPS4A, MAP1A, KCNQ4, RNF138, ETV1, ADAMTS6, CNTNAP1, EEIG1, DOCK4, ASPN, TRIOBP, SNN, SEC63, KIRREL1, KCNJ11, ACVR1B, RAB3IP, CDC42, ARL4A, STK24, RHOQ, GPD2, MMP16, TSLIG3A, BPGM, SOWAHA, PNKD, PYGO2, FZD4, PPP1R8, PTPRD, LRRN3, METAP2, SMAD1, RBM12, ST18, STX12, FRMD6, SSR3, HELZ, INO80, YTHDF3, RARG, CNOT3, KDM3A, GLIS3, USP53, FBXL3, RAB6B, CDIN1, ELL2, YWHAG, RIMKLB, AKNA, KCTD4, BMPR2, PPM1E, NCOR2, TRIM2, TLK2, ENC1, HECW2, SRCAP, SEH1L, KDM3B, ZNF554, UBE3C, ESRRG, FAM117B, TARDBP, BZW2, SS18, ITGB8, IGF2BP1, NLGN4X, IRS1, KDM2A, EGR3, CADPS, KLF9, CORO2B, LMO4, CSNK1G3
